Paper: PMC3182252
Gene lists read by software from the paper's tables and supplementary files (Rummagene). Names were converted to human gene symbols, whatever the organism studied; row order is not kept.

Column: pone.0025668.s004.xls-CorrectedNames_txt-EnsenblID
Caption: or nuclear localization. Proteins with a Mascot score greater than 200 were listed in **Table S1**  VEGFR2‐interacting proteins as identified by MS analysis. Proteins listed according to their Mascot score.(XLS)  Click here for additional data file
Genes (49): PABPC4 DBN1 GNAI2 RTCB NT5E GSN PABPC1 PLEC MYH9 PCBP2 DES KRT75 RBM14 TMOD3 RPL7 FGB RAI14 BUB3 HNRNPL SYNE2 RPS4X RRBP1 RNF20 ACAT1 MYO1C EZR HNRNPDL DDX3X PPP1CC RPS3 MYBBP1A KRT5 CAPZA1 SPECC1L LIMA1 ANPEP FBL FGG DNAH8 FGA NIN SFPQ BLTP1 RPS2 MYH10 LUZP1 RPL10A KRT6C MYH14
